Paper: PMC9882149
Source: Rummagene, which extracts columns of genes from supplementary tables. Genes are given as human symbols even where the study used another organism, and not in the table's order.

Column: media-1.docx-1-Gene_Symbol
Caption: Prior to use, the paper scaffolds were sterilized under UV light for one hour. **Figure S1**
Genes (26): ABCB1, ABCB11, ABCC2, ABCC3, ABCG2, AHR, ALB, CA9, CYP1A2, CYP2B6, CYP2C19, CYP2C9, CYP2D6, CYP2E1, CYP3A4, CYP8B1, HIF1A, KRT19, NR1I2, NR1I3, SLC10A1, SLC22A1, SLCO2B1, SULT2A1, TJP1, UGT2B4

Column: media-1.docx-1-Protein_Abbreviation
Caption: Prior to use, the paper scaffolds were sterilized under UV light for one hour. **Figure S1**
Genes (18): ABCB11, ABCC3, ABCG2, CYP1A2, CYP2B6, CYP2C19, CYP2C9, CYP2D6, CYP2E1, CYP3A4, CYP8B1, KRT19, SLC10A1, SLCO1B1, SLCO2B1, SULT2A1, TJP1, UGT2B4
